Source: Rummagene, which extracts columns of genes from supplementary tables. Genes are given as human symbols even where the study used another organism, and not in the table's order.

Genes (17): ATP2A3, PSENEN, PARK7, GSTO1, SNCA, NDUFA5, NCAM1, PTGDS, GSTP1, PRDX1, SESN1, SLC6A3, NDUFA6, MGST3, NDUFB6, NDUFB9, NDUFC2
Column: pone.0090239.pdf-2-Unnamed_0

Genes (205): CAMK4, LRRC49, ARHGAP32, DDIT4, SUN2, HPS5, DNM1, FA2H, ESAM, PEX10, USP29, IGSF8, UCK1, TXNDC5, DCLK3, TAPBP, ITM2B, MOBP, GCNT2, PDCD4, NCAM1, FUS, TBC1D8, POP4, TESK1, USP2, ABHD16A, ACER2, RASD2, RETREG1, GALNT15, H1-2, ANGPT2, LMO7, ITGB4, PHACTR4, KIF3B, LHX1, PNPLA2, PIP4K2A, IRGM, CLDN11, NOSTRIN, PSMB9, RGS17, MAL, ACTN2, PIK3R3, SLC10A4, MTA3, ACTA2, ZCCHC3, TRAPPC12, AKAP9, H3-3B, SGK1, ALG2, ERMP1, SLC1A3, NNAT, FLT1, HM13, APOE, NKD1, LY6S, CLCN3, TPI1, RARB, GPHN, APLP2, STK32A, DHX9, SF3B2, GNG7, PDXDC1, GADD45G, SLC24A5, DNAJC16, RBBP9, PPP1R1B, VPS53, GRID2, ADIPOR2, GPR17, BCLAF1, SLC4A4, FFAR3, REM2, TIMP3, SLC2A1, MAT2A, H1-0, TXNIP, ANXA3, SQSTM1, F2R, SLC6A11, TMX4, RNF103, IFIT3, CHMP1A, SPATA13, KLF7, KLF9, CSF1R, NUDT11, CXCL9, CLIC6, RIMS2, KCNAB1, CEP120, HSPB6, MTUS1, CUL3, PTPRA, ANXA6, B2M, GSPT1, VAPB, BCAS1, CYFIP2, ALAS1, KCNA5, DCTN2, WASF2, PDE4B, SH3GLB1, SPARCL1, ENDOD1, AKT1S1, VPS25, TNS3, REEP3, IGFBP7, PMPCB, ROBO4, GBP3, SPSB1, SRXN1, COL18A1, CD74, EIF2AK2, STMN4, MT-ATP6, ARRDC3, ENPP2, PDE1B, GNG12, GPR88, CTSA, SCN4B, GBP2, SEMA6B, ATP2A3, ST8SIA5, GNAQ, DAG1, MTMR2, CEND1, PLIN4, GLUL, ADGRL4, CDC5L, TBCD, ZDHHC13, CPM, CHST2, PRICKLE1, PCDH10, EIF4A1, CDKN1A, TRPC4AP, LRCH1, RP9, COX10, RBM14, GDF10, HSPA1B, MOG, CSRP1, PDYN, ERRFI1, PKP4, PFKP, MPP3, POLR1F, EXOC7, CNTFR, MCM6, PHACTR1, FGFR1OP2, IRF1, EXTL2, GAS7, TFRC, ANKRD13A, NCAN, MCM5, CUTA, DDX21, NRGN, CIRBP, ACTB, RGS9, TRPC3
Column: pone.0090239.s004.doc-0-Gene_symbol
Caption: control injection of saline solution. The number and list of genes (Table S2 and **S3**)  The list of down-regulated genes in intersection of the Venn diagram circles presented in Figure 2 . (DOC)  Click here for additional data file

Paper: PMC3937363
